Gene lists read by software from the paper's tables and supplementary files (Rummagene). Names were converted to human gene symbols, whatever the organism studied; row order is not kept.

Genes (20): BCR, DNMT1, DNMT3A, DNMT3B, FH, GC, HYCC1, IDH1, IDH2, MBD1, MBD2, MBD3, MBD4, MECP2, PC, QPCT, RHOJ, RTEL1, TET1, TET2
Column: main.nxml-Table_4-Unnamed_0

Paper: PMC11200359
